Paper: PMC9203786
Source: Rummagene, which extracts columns of genes from supplementary tables. Genes are given as human symbols even where the study used another organism, and not in the table's order.

Column: 41598_2022_14412_MOESM1_ESM.docx-0-Primary_tumor_n_234_vs_normal_n_18_oral_cavity_cancer
Caption: HOX genes using TCGA-HNSC and the GEO datasets are provided in a supplementary file **S1**  Supplementary Information 1
Genes (21): HOXA1, HOXA10, HOXA11, HOXA13, HOXA2, HOXA6, HOXA7, HOXB2, HOXB4, HOXB7, HOXB9, HOXC10, HOXC11, HOXC4, HOXC5, HOXC6, HOXC8, HOXC9, HOXD10, HOXD11, HOXD13

Column: 41598_2022_14412_MOESM1_ESM.docx-1-Gene_symbol
Caption: HOX genes using TCGA-HNSC and the GEO datasets are provided in a supplementary file **S1**  Supplementary Information 1
Genes (8): HOXA5, HOXA7, HOXB7, HOXC10, HOXC13, HOXC6, HOXD10, HOXD11

Column: 41598_2022_14412_MOESM1_ESM.docx-2-Gene_symbol
Caption: HOX genes using TCGA-HNSC and the GEO datasets are provided in a supplementary file **S1**  Supplementary Information 1
Genes (19): HOXA1, HOXA11, HOXA13, HOXA3, HOXA5, HOXA9, HOXB3, HOXB5, HOXB7, HOXC10, HOXC13, HOXC4, HOXC6, HOXC8, HOXC9, HOXD10, HOXD11, HOXD13, HOXD9
